Paper: PMC12721125 (part 92 of 164)
Source: Rummagene, which extracts columns of genes from supplementary tables. Genes are given as human symbols even where the study used another organism, and not in the table's order.

Column: peerj-13-20467-s006.xlsx-c5_go_v2023_2_Hs_symbols-Unnamed_298
Genes (588): XRN2, KCNN2, IFT43, PTPRK, KMT2A, PDGFRA, REG3A, NKX2-1, RPS3, ERBB3, UNC13D, CHKA, ISYNA1, SEPTIN11, MCM4, NMI, UGGT2, H4C12, STC2, CHRNA7, FXN, LARS2, HTR2B, PPARG, KRT27, NDUFS5, SLC15A3, VPS9D1, PRKN, NEB, CREB1, TIAM1, HDAC1, SERPING1, PLCG1, LTK, CLN8, GBP1, CARNS1, TRIM51, F8A3, COL16A1, PDCD5, MIB2, GPLD1, SORL1, KEAP1, RNF152, DLG1, MCU, TRAPPC11, PLEKHF1, LARP1, NUBP1, UNC13B, SLC2A13, LTB, ZPBP2, ITGB8, NR1D1, MANBA, EPHA8, HSF4, PRKCD, TCHP, CRHR1, STAT1, UBR3, CDKN1B, NPM1, IFNA8, STRA8, CPLX2, MAVS, UBE2D3, LPAR3, FGF4, TTI1, PER2, MATCAP2, SRSF9, UVRAG, GIT1, RBPJ, UCN, DEGS1, COLEC10, TAF11L4, MARK2, GUCY2D, CNTN6, HSD17B1, OASL, SIK3, CHRFAM7A, DNAI3, PPP1CB, MNAT1, GLUD1, CDK5RAP3, FBF1, UTP25, TYRO3, KDM1A, LRRK2, SMU1, DNAJC16, TIMP4, PINX1, SSTR4, EPN2, POU4F3, TMEM53, PFKFB2, MARVELD3, DLX1, PLCB1, MMRN1, CNKSR3, MEIOB, OR51I2, MUC16, MT-ND4, HIPK1, SNAP25, MPL, HMCN2, CD47, PLK1, CDH1, RABGAP1L, IMP4, TMT1A, SPTBN1, MTOR, SLC34A1, TRPV4, TREM2, SETD2, DHFR, PRTN3, OR52I2, RPUSD2, IL12B, HASPIN, H4C3, PRSS56, OR56B2, NTHL1, PYCARD, COX6B1, OCLN, GHRL, MID2, SULT2B1, KLF15, PDLIM5, GATA1, PRDX2, TGFB2, PCCB, RAP1B, FN1, CFD, MTA3, RNF19B, SAP130, FGF10, CHSY3, GBA1, CTSL, TRIM68, PLEKHG2, PPP1R35, LYST, TNFSF11, FOXO6, NOL10, GABBR2, ERCC4, CHGA, MMS19, ITGA1, PRKACA, MDM2, NAIP, TNS2, PLPP3, TPCN2, RAET1L, EIF2AK4, ERCC1, NPY5R, GLB1L, HORMAD1, TRIM32, PLEKHA1, DAXX, TRIM59, USP6NL, TNFSF13, PNP, ZBTB1, PIK3CG, TLR8, RBM47, SLC3A1, DPM1, CRYM, DAB1, CCL5, RAB27A, PRRT1, MAPK14, EPAS1, ENPP1, ENPP2, RRAS, GAB2, GID4, PARK7, EGFL8, GPAT4, ZNF423, PIR, TMC2, PDGFRB, KPNB1, DYSF, WDR1, PML, HES1, CXCL1, CUL3, HAT1, RHOA, HMBOX1, PRKAR2B, IKBKG, DMAC2, NKX6-1, PGLYRP2, TPTE, RPTOR, GGTLC3, SLC12A4, EZH2, DMAC2L, IRAK4, SETX, CD2AP, SEMA6A, SIRT2, SLFN11, HLA-A, EPHB6, DCC, TAOK2, FNDC3A, HAP1, MYOD1, PLA2G4A, MICU2, TYK2, MKS1, CSNK1D, MAP1A, TBX3, GAS1, KCNJ16, STX5, VPS13D, CREB3L1, TENT5D, EIF2AK3, SYT12, OR2V2, GDF5, FAIM2, MOV10L1, PLA2G4D, ZNF560, NDUFA8, MAD1L1, UGT2B28, IL18BP, NLGN4X, NDUFA2, JCAD, MTSS1, NCSTN, LILRB3, CLDN6, ELAVL4, POGLUT2, KNG1, MEIS2, KCNH6, DCPS, CORO1B, ELL3, EVC2, CFAP65, ITM2A, SLC39A10, VAPA, GRM5, DRD2, IL33R, SHB, SLC66A1, DMPK, XRCC5, ENPP4, DUSP10, MCEE, HDAC3, PTK2B, LYN, PTAFR, FBLN5, NCOA2, LGMN, MTHFR, CYRIB, LILRA4, DRD5, MAPKAPK2, CLN3, HLA-DRB1, ROCK1, NLGN1, SERPINI2, ZYX, PIP4P1, TJP1, KIAA0319, TRIM34, NCKAP1L, CDC34, KDM2A, YIPF6, HDAC5, TTYH3, PKDCC, SERPINF2, PTPN11, RSAD2, THBS1, F2RL3, TMCO6, NBL1, MSR1, GPD1L, PRKCQ, FGD4, MSTN, ITGB3, NEK7, SDC4, ETV6, SULT1A2, NIPBL, SEPTIN6, TRAF2, ICOSLG, RGPD3, TSPO2, DAGLB, ECD, PPM1E, EXOSC3, JPH4, SOS1, RET, TTL, P2RX7, NTF3, HMGB2, NUF2, PICALM, SEMA3G, ITPKA, CNDP2, KLHL12, HIPK2, KCNAB2, CYB561D2, DNAAF5, SLC23A1, PKD1L3, SMDT1, SEPTIN9, GPHN, GGT7, RUSC1, FBXO4, RIPK3, TNFSF9, NUP85, STXBP4, INPP5D, GSK3B, RBPMS2, STAB2, H4C1, JUP, HIVEP1, ICAM1, PLEKHG6, NDN, FBXO11, KCNH1, TNFRSF14, LARS1, MAPK8IP1, RP1, DAZL, PPP3CA, RIDA, CLTA, GRM2, CHMP1A, TREX1, MGARP, TAF6, YY1, PTPN23, RAN, LYVE1, IFT57, FOXP3, CMPK2, KMO, POLR3D, ORAI2, MYCBP2, CPEB1, TLK2, SRSF1, PLAT, H2AX, P2RY4, DLG4, SHH, CXCL16, MTA1, VPS37C, ENTR1, NPAS4, KIT, RNF25, RIGI, DEFB116, WDR77, GRIN2D, SLFN14, GORAB, ITGAV, CHRNA3, ZDHHC17, STK38, UTP18, GOSR1, IFI16, SLC7A11, SIRT6, GP1BA, FGA, THRA, STXBP3, RAB17, TSG101, UCN3, CR1, DCUN1D2, PDE1A, MYO1A, CNPPD1, UQCRHL, TP63, KIF4B, LRP4, FLRT1, SCAPER, FRMD7, EDNRB, COX18, CLTC, DCTN6, ID2, MTM1, CHST15, FBXO31, SSPN, KIF21B, FOXA2, ODAD1, SELENOK, LTBP4, HOXC4, TIFAB, KCNK1, HGF, CUL9, PIP5KL1, NR2E3, HAUS5, MRPS18B, NRP1, FAM9C, GATA6, PHOX2B, OR51B6, EDNRA, GPR183, TEX264, TNFRSF1B, PHF10, SPG11, OOEP, SKAP1, GAS2L2, RASL10A, GPX1, GPR17, UGGT1, TMEM88, CLOCK, GCLM, KCNH8, RIMS2, MEF2A, NPRL2, LRRC15, HEATR5B, PYCR2, NUDT7, TGFBR1, TGFB1, PRXL2A, TSSK3, PPP2R5B, PROCR, SOST, NT5E, EXTL3, TLR7, SLC25A18, NMUR2, FCER1G, RIC1, PKIB, WNT2B, EFNA1, PAFAH1B1, EPHB2, CDK4, FZD3, RTN3, FBXW4, FGB, FGF21, NR4A3, CNP, DDIT4, GPSM1, NCKAP5L, MEF2C, DACT1, KIF20B, ESPL1, GFPT2, DNAJB9, FCGR2B, CNOT9, PBX2, SLC33A1, VAMP8, NR4A2, ERMAP, GAPVD1, AVPR1A, CLASP2, TRPC4, HLA-DOA, DHX36, PSMA2

Column: peerj-13-20467-s006.xlsx-c5_go_v2023_2_Hs_symbols-Unnamed_299
Genes (591): CNR1, TRPC3, PLEKHF2, HCFC1, DAAM2, PITHD1, RRAS2, RAB1A, GRB7, CHRNA7, TAOK3, MAPKAP1, CYB5R1, OPTN, CPEB2, FANCA, PLA2G4E, ENTREP1, SERPINE1, FCGR2C, SOSTDC1, NOL11, UNC50, CARS1, H2BC12L, LGALS4, PDLIM7, SLC15A4, GUCY2F, CFAP69, PPP1R36, HMGCS2, GDAP1, WNT3, KIFC1, MDH1, PTH, UQCRQ, CLTB, PACSIN1, PLEKHG5, EPB41L5, LARP1B, POGLUT3, GCN1, GPD1, MKRN1, DISC1, THRB, NEFL, OR52J3, ITGAX, TM7SF3, TSSK6, DAB2, LRP2, HLA-B, TP73, NKX2-5, ENPP5, CRLF1, MUL1, DRGX, STYX, PNPT1, SLC38A2, NCOA5, PTN, CSNK1E, DDIT3, CLCA2, CDKN1C, PKIG, TNFSF11, MYD88, DMD, STXBP4, REG3G, GBP5, DCUN1D3, MMP13, CDK7, PRKAR1A, STK24, ERCC6, UNC13B, FGF13, GGPS1, GADD45A, MYO1B, GPM6A, MBL2, DLG5, CR1L, STAP1, RC3H1, CD5, RELN, TREX1, IFI6, CHRNB2, INTS1, CHM, TEN1, SIPA1, CD300A, KRAS, EPPK1, LRP1, IGF1, SET, CHRM3, KCNIP1, RPS6KA4, GPR150, PLPP4, DNA2, FOXA2, DHX36, ITGA4, RGPD4, RND2, AVPR1B, COLEC11, TNFRSF4, RNF183, SAMD14, SULT1A3, SP100, ETV5, CTSS, TLR2, KCNB1, TRPV4, PLCE1, MSTN, PRKCD, DLX2, PAK1, WNT1, IDE, MTA1, FBXO43, HMMR, GBA1, NR1H2, HIPK2, SSTR2, MEIS3, FLRT2, HPCA, PHF12, GGTA1, FSCN1, PPP3CA, OR56B4, VAC14, FBXW8, MEF2B, MACF1, FBN1, RASA1, NNT, FABP1, HSD17B10, JSRP1, PIP4P2, GLB1L2, JAK1, UTP20, MPG, STATH, FANCC, PDGFRB, SLC9A1, CXCL10, PBXIP1, GABARAP, WNT2B, TMCO1, CLSPN, NCKAP1L, GJB6, TLR8, FCN1, EXOSC6, TF, GRIN3A, CNTD1, FBXO15, MUC17, TLR9, ITK, KRT1, KIF22, GOSR2, VAV1, TRIM35, MAD2L1, SNCA, VPS37A, DCAF1, CHKB, STRBP, POLR3E, HIPK3, NDUFA3, SHH, TNF, SLC25A22, GTPBP4, ELOA, EFNB2, PRRT2, THRAP3, SEMA5A, CDC42, SVIL, SMARCA2, NRCAM, CFH, TNNC1, DZANK1, MTMR1, PLAU, PIK3R1, IL18, PNKP, RNF26, MAPK8IP2, TGFB2, SPTBN4, ODAD2, MALT1, NPRL3, DELE1, ZNF451, FGF22, ENPP3, ETV7, RPUSD4, OPA1, RIPK2, MAPKAPK3, TGFBR3, NES, SH2D5, SLIRP, SHC1, PLEKHH2, ENPP2, PLXNB1, DDO, UBE2D4, PLN, HIF1A, RNF8, CDH11, PPM1F, PDLIM5, SFRP1, NDRG4, UBXN8, TBX6, GPR3, NDFIP1, MICALL2, MTBP, CLDN9, PLK1, PSMA3, EPM2AIP1, OGT, MTSS2, HGS, VAPB, FOLR1, MAPK14, NUCKS1, DLG4, MICU3, VPS37D, MT-ND3, KCNH2, IFT46, PTPN3, SLC2A4, PPARA, SH2B3, VCP, NDUFA9, KLHL13, G6PD, NDP, PLCB1, ZCWPW1, EZH1, GNA11, EREG, GIP, VCAN, HMHB1, HFE, SEPTIN8, PRKCZ, SRI, HOXA10, DEFB118, LAG3, SAP18, HCN1, HLA-G, DNAI4, TMEM278, KLF2, MARK3, TMEM100, NTF4, MICAL1, CPLX3, HDAC7, HSP90B1, HTR2C, EMB, FOXA3, FOXP1, SLC12A5, KAT5, CNTN2, HIVEP2, NR1D2, FGF8, NPS, PITX3, SYT13, GATA2, NANOS1, CNNM1, UCP2, H4C13, MYLK3, PYCR3, RNF31, CLOCK, DNAJC18, PCK1, RAB27B, XRCC6, GP1BB, MT-ND4L, NDUFS6, PSEN1, FCER2, MAD2L2, GID8, TRADD, LATS1, PTAFR, DBF4B, CHST2, LIPT1, HLA-DRA, TMEM150C, DAO, FADD, CNOT4, MMRN2, USP6NL, NUP155, RTN4, EYS, SLK, MYOG, ID3, EFNA1, KCNQ1, GRM7, YBX1, ZFAND6, FOXP4, ROCK2, GAS1, PYDC1, TNNI3, PSG9, EIF2B1, DCX, FBXL19, CPEB1, SF3B6, RASL10B, RIGI, COX19, PTEN, OPN4, TUBA1A, NPBWR1, CHMP4C, UNC13D, KEAP1, RGMA, CIB1, CYB5A, OR51D1, MTUS1, UNG, CNGA3, HAUS6, MTOR, LILRA5, CCL7, KCNK10, COL2A1, DBI, DNAJC2, SGO1, PFKM, TTI2, SLC26A11, PRSS57, JPH4, NLGN2, MAP2K1, TMC1, ZBTB16, SLC7A7, NOD1, SLC23A2, TRPC1, SLC46A1, TRAP1, GIT2, COG3, PTPRN, PARL, SLC39A6, TOM1, ESAM, NUDT8, GBP2, HDAC6, PGLYRP3, MFSD2A, KLF4, RRAGA, TNFSF4, TOB2, GDF9, PDE2A, TTN, HDAC11, PPP1CC, LTF, CXCL17, ECT2, MECP2, OR2W1, SCO2, LZTS2, DNAAF6, TRIM51G, SAA1, COL28A1, GPR35, GAS2L3, KRT28, CNTNAP2, PI16, ORAI3, MCM5, IFNB1, CHMP1B, NRP2, ITGAM, PDCD6, RCC1, ESR1, SLC22A2, GPRC5A, SAR1B, IKZF3, EPS8, SEMA4A, PRKACB, H4C4, TRIP4, MEIOC, PPP1R16B, YIPF7, IL19, FBLIM1, KCNH7, COX7A1, DPM2, PRUNE1, SULT4A1, TRIM6, RBM48, TSPAN32, LTBR, VMA21, CRHR2, PDZD7, CXCR5, GPX1, UHMK1, DUSP12, GHSR, IL36R, TMEM53, IRF1, SNRNP70, THBS4, POU4F1, NUPR1, SIRT3, MBTPS1, CX3CL1, LARS2, PCSK9, FGG, UGGT2, KIF14, HSPA1A, DMXL1, PNKD, CRK, MILR1, TAF11L6, CDK5, DSC1, SSTR5, GRM3, STH, NPM2, LILRB4, CLPB, NEDD9, CRYZ, MPO, ID2, PRKCE, FGB, ITGBL1, OGFR, EIF4G2, ZNF566, TRAPPC12, H4C11, PPP3CB, SELP, STOX1, SLC39A8, ORC1, UNC80, HOXC5, FGF2, TPTE2, PLA2G4B, EFHB, EGFR, FZD4, LYN, TRAT1, SOS2, MADD, HECW2, MME, NME6, KATNB1, RFTN1, PKD2, FBXO44, EPHB4, GPATCH2, KDM2B, KCNJ18, KDM6B, GCG, RABGEF1, MRPS18C, METTL8, RPS3, DCDC2, ITPKB, SERPINF1, THBS3, TRIM21, WRAP53, NR2F6, TAF7

Column: peerj-13-20467-s006.xlsx-c5_go_v2023_2_Hs_symbols-Unnamed_300
Genes (578): LARP4B, DAPK3, EVI5, HSD17B12, IDO1, TMC2, TCIM, PTX3, DBH, STUB1, MT-CO1, SLC5A1, RELA, TMEM39A, ORMDL3, OR5A1, MIDN, TAP1, HHEX, TARBP2, COMMD1, KLF5, GPR173, UTP18, DDN, IL17A, IFIH1, PCTP, SLC2A9, DNAJC7, MEIOSIN, SUMO1, MAG, RNF157, PTK2, LCMT1, SCG2, H4C5, CLEC10A, CXCL2, LILRB1, PFN1, RESF1, EDN1, UTP23, MT-ND5, TNFSF11, DCUN1D4, KCNA1, TRIM62, PLA2R1, RSAD2, GPER1, ERBB2, GALE, RAB23, TMEM109, DCXR, RHOB, ELOA2, TNXB, TCAP, TRPA1, DPM3, UBE2G1, TONSL, CLPB, TNFSF13B, SHH, GLMN, RAB7A, KCNIP2, LAMA3, GP5, GBP5, EIF2B2, TWSG1, MMGT1, LAPTM5, MAS1, NT5DC3, POLG2, ITGB2, CDH13, UST, MTMR14, PPP1R12A, GRIN3B, CPEB2, SRI, DCLK1, VCPIP1, ITGB1, MDH1B, PIM1, KCNH8, NCAM1, GNAI2, VIP, PTGER4, ULK1, NMT1, PLEKHM1, RPS6KA5, CDKL5, PRKCA, ZNF572, VWC2, CHML, STRAP, WNT4, VAMP2, HCFC2, CLDN1, SULT1A4, MEF2A, TIAM1, NGF, MIS12, EFNA3, MEF2C, PLA2G4A, CLTC, TRIM38, NEK8, SMG1, SIRPA, P2RX4, CRKL, MST1, POMC, TUNAR, INTS10, NF1, PHACTR4, CHMP5, RABIF, DCAF5, NONO, ZMYND11, SGO2, LRP4, HLA-C, OLFM1, SAR1A, LYVE1, HNMT, FHDC1, IFT52, GDI1, SFN, EZR, MAP2K3, CDC42SE1, HCN2, HINT1, L1CAM, PTEN, MVB12A, HSPA1B, PRKACG, PLA2G4C, HTRA2, WNT3A, GLB1L3, FZD5, ZBTB7B, NF2, PRDM15, PRKCE, KHDRBS1, PCNA, TOX, RIPK3, SERPINF2, HOXA11, TYROBP, DUSP16, EPHA3, PSEN1, GSG1L, SMAD3, FAT1, SH3KBP1, NPM2, YKT6, PLEKHH2, CNTD1, NRXN1, MAFA, TOMM7, KIF24, GDF10, CFAP73, MADD, VDAC1, CRYZL2P-SEC16B, L2HGDH, POU4F2, OR51E1, KCNA5, NDUFS7, LTK, EREG, EZH2, FCN2, NLGN3, FBN2, MAP2K2, ID4, VPS37B, SH3GL3, ITPK1, ELK3, NHLRC1, SOX11, KLF4, PPP1R1B, OR52K1, CHMP2A, CFAP70, TUBB8, HMOX1, DMXL2, S100A8, TRIP11, PPP1R37, COXFA4, DKC1, GPATCH4, SH3BP1, PGM5, CHRNB4, UVRAG, KLHDC1, FGFR1, HLX, H4C14, MACF1, HES1, PYDC2, KCNC1, HDAC9, GPR75, TAF11L7, LIPT2, PLAUR, PTK2B, PAK5, DNAJA1, TMEM9, FERD3L, PLSCR1, CNNM2, DSG1, SARNP, KCNB1, OVOL1, TGFBI, OR10J5, DAB2IP, GLP1R, OLAH, MTUS2, TLL2, SIX1, PLXNA3, CLTA, SLC40A1, GBE1, OSM, NRL, NUDT1, PLA2G4F, CXCL11, RC3H2, NFAM1, IL1A, MYO10, PLPP5, PACSIN2, CHRNA1, NRDC, PTH1R, NTNG1, H4C12, STK38, SOS1, COX7A2L, GPR55, FOXQ1, NOS1AP, TREM1, JAK2, SULT6B1, RRAGC, SLC6A1, PDCD6IP, TMEM87A, MTA2, FBXO17, FBLN7, GPRC5B, FANCC, COG7, PDGFRA, ZNF703, PLK2, CRYAA, FBXO5, RAPGEF2, GRM4, IGF2, MTSS1, WRN, MAPK8IP3, NOL6, IL2, CNTN6, NECTIN1, HOXC6, NAP1L1, MRE11, LAS1L, PAFAH1B1, TMF1, UMODL1, PPP3CC, DNAJC25, IL1B, POMGNT1, POLB, EPGN, PTGS2, FLRT3, HAP1, IFIT1, CHUK, PKNOX1, HPCAL1, ERN1, DBP, PGRMC1, SLC24A1, IFT54, DNAAF4, DLL1, GK, COX20, CTSV, QKI, OR51L1, IFNE, RNF34, HLA-DRB1, OR2W3, TENT4B, SMARCA4, SCN8A, CYLD, RGMB, MKRN2, COL3A1, EPRS1, UNC13D, NPBWR2, CSNK1G1, GPR179, MMP14, SNAI1, DNAAF8, FOXC1, MRPS2, KCNK12, MEX3D, CPLX4, TIGAR, CYB5R1, TRIM11, SLC12A6, RFX4, TTK, ENPP5, MMP1, HIVEP3, FCGR1A, PLS1, HGS, SUFU, GPI, CX3CR1, FGF23, SRPK3, STAC, CNTLN, MUC1, FGFR4, NEK6, TREM2, DEFB119, DMP1, GUK1, STAT3, CR2, PDE4A, MCM6, TGFB1, GRAMD4, RASL11A, PRKCQ, GIMAP7, TSPO, WNT10B, CHST3, NR1H2, LIMD1, SERPINI1, POLR3F, MARK4, DPP10, YBX3, OPHN1, CNTN2, HDAC2, GFRA1, IZUMO1, PXDN, KCNH3, SFTA2, EMX1, VPS11, GJA1, HLTF, KCNJ2, FBXO45, DHCR7, EPX, PLAG1, GATA3, CPEB3, ROPN1B, DZIP1, GLI3, SIRT4, PKD2L1, NDUFAB1, FOXP2, SAMD4A, PRSS58, TAL1, CLPP, SLC25A23, KIF23, MZB1, EPCAM, EGF, ETV6, EVI2B, SERPINF1, ELANE, JAG2, PLA2G4E, FANCD2, GEM, KLHDC8B, HINFP, MSX2, SPOUT1, DCUN1D1, NR1H3, FOLR2, TPCN1, KDM3A, CARS2, SYK, GIT1, MALT1, NPTN, IRF4, COL4A3, VAV2, CDK6, PQBP1, NPY, VPS39, CNP, FGR, RNF31, GEMIN5, GAPDH, FSCN2, TNFSF10, MAD2L1BP, SLC26A2, TNPO1, GAS7, GGTLC1, PLD1, PHF2, CD300LF, RPE65, CHP1, FCGR3A, SDK1, TRIM52, CDKN2A, MYO1C, TRAPPC13, KEL, PIBF1, SH3PXD2A, ROCK1, DVL1, GBP3, UBA5, USP33, MYO3A, PCK2, TICAM1, TMEM79, RTRAF, TRPC3, GABARAPL1, MIP, NOD2, CCL8, NDEL1, SLK, MAL, RGPD5, CD5L, MAPT, DLG2, CYBA, EVX1, FAF1, SLC38A3, ODAD3, PTPRK, PLP1, PPARG, CFHR1, RRP1, FGL2, CNTNAP4, PSMA4, HAUS7, SLC22A13, MT3, RASIP1, TRPC4, GAS6, TRPM1, SEMA4B, TMOD2, SQSTM1, RBM4B, HAS2, YEATS4, TSC1, RPL13A, MBTPS2, KLHL15, DECR1, GRIN2A, NPPC, NCR3, PRKD1, SYT15, KRT6A, TRAF3IP2, SNW1, CRIPT, SCAMP1, HNRNPA0, AWAT1, CIDEB, PTPN4

Column: peerj-13-20467-s006.xlsx-c5_go_v2023_2_Hs_symbols-Unnamed_301
Genes (583): MAP1B, SPG21, TNFSF15, NEU3, HLA-DPA1, ROCK2, COL1A1, TRIM28, ERBB3, MCM7, PLAUR, RNF34, KCNJ3, PRDM16, SAMD4B, USF1, LDB1, TRIM21, H4C13, LDLR, KCNH4, PRKCG, PRAG1, IFIT2, SNRK, GPR21, PHLDA2, FSCN3, PSMA5, RAPGEF6, SLC25A25, RASL11B, FAM149B1, VPS41, GPER1, IL17D, CFHR2, CFAP73, COL4A3, IHH, SHB, CLEC12B, CYP1A1, RNF111, KCNK13, MKRN2, FBN3, TMIGD1, MX1, TRIM16, POMGNT2, DHFR2, EFNB2, TIMP1, DZIP1L, FLT1, TOMM70, TNFSF14, KLF5, CPT1A, PDCD11, DDX1, EPHA1, GALM, SYF2, FOXR1, CSAD, OSMR, POLR3G, PEX2, MMP10, GJA10, KDM3B, NEUROD1, NPFFR1, GBA2, LDHB, CLSPN, LYN, RNASE1, GNPAT, NDUFAF1, ELSPBP1, RUBCN, CHUK, SPN, ZC3H12A, PITX1, FBP2, SIRPB1, CCN2, GPX1, CHRNA10, PYGO1, PRKDC, TRAF6, KCNIP1, PRAP1, HNRNPU, TREX1, IFT57, TTC36, IRGM, REST, SYT11, JAGN1, EPHA2, PI16, TNPO2, MAST1, PRKAG1, KLHL22, DCDC2, PORCN, PRSS8, TAP2, SLC46A2, DLX1, NFIB, PTN, PACSIN3, TNFAIP3, TAF11L8, LRP8, TMEM59, SUN5, PARD3, CASK, MT-ND5, CHMP6, KIF24, NEFL, NDUFS8, EVX2, SIRT6, CNTROB, SLC17A5, PIBF1, ZW10, TMC3, PIAS1, UBE2J1, RGPD6, SCAMP2, DRD1, GK, FANCG, FGF3, WNT4, GSK3A, PPP1R8, PTK2B, EZR, IFNG, SART1, DACT3, HLF, STX5, SH3BP5, RBP1, VAV3, NQO1, SEC24A, IFNA1, SQLE, HHIP, FZD6, CIB1, POT1, DBT, NECTIN2, CRYAB, OR5A2, NSD2, TGFBR1, NPY5R, DBX1, CLASP1, NPAS2, PPP3R1, NR1H3, EDN3, COP1, LIN28A, DCUN1D5, TIFA, HES5, WNT3A, TXNIP, VAPA, OXTR, TSHR, RAD1, KLHL17, STAC2, SLC12A7, LCAT, RB1, MEP1A, NHLRC3, GNAT2, HDAC3, SMG5, INTS11, HSD17B3, MTOR, EN1, TNC, SEMA4C, GCSAM, PTK7, MALT1, KCNA2, NPR2, TPCN2, SPART, KRT71, TRIM68, EXOSC3, SCRIB, SUMO2, GH1, TIRAP, DLL4, PDGFRB, VPS4A, PABIR1, FBXO7, PDZD8, MTMR2, CHMP2B, ELN, ERBIN, KCNIP3, HTT, DDRGK1, CHPT1, H4C6, SETX, TARDBP, CX3CL1, JAK3, ULK2, OSGIN1, FCN3, YTHDF1, FHL3, SMAD3, MRM1, HOXA9, KLK6, GYS1, FOXP3, VPS37C, CHST4, NFATC1, LAT, PLXNB3, NCK1, DCUN1D2, KLHDC10, ERF, SIRT3, PMF1, PLA2G5, CRMP1, TGFB2, MEFV, KCNC2, DNAJB9, DPP6, POU1F1, TRPM2, MAPKAP1, MT-ND6, NOL8, NAP1L2, SLC5A6, SLC41A1, FGF10, FOXC2, MISP, CNR1, NRG1, DRC4, DNAH1, MBOAT4, RPS19, DEFB121, KCNE1, PLPP4, PLS3, PPARGC1B, OR51E2, ITPKA, DSN1, SANBR, ERP29, HOXC9, CFAP74, HIP1, CNTFR, GABARAPL2, UFL1, EIF2B3, TNF, CDH2, PXDNL, PLD2, PDXP, CHMP1A, HAUS8, MYO3B, ROCK1, TSPAN13, DNM1L, RPL11, TNFSF13, PKD2L2, WWTR1, ODAD4, MFAP1, RAB3IP, MTDH, PTK2, DECR2, GXYLT1, NDUFA5, FEV, ZNF675, COL6A3, MRS2, UBAP2L, NEDD4, ENPP7, GRIN1, VGF, ELOB, TRIM41, GRM1, PLCG2, GRM5, MDH1, TERF1, FAT4, EDNRA, ITGB4, USP6NL, COX7A1, SUV39H1, KIT, GNPTG, MGLL, KLHL13, ERBB2, PLPP6, COX7B, HMCES, RPL23, CLDN10, GLP2R, HPCAL4, H4C15, ENTPD1, RRP12, LILRB2, MRPS21, TRIAP1, TMPRSS11E, GNAT1, NPHP1, DLG4, FBXO48, GPHN, S100A9, HSPB3, EVI5L, OR52K2, MBD5, SLC24A2, SLC6A11, PPP1R9B, DNAJB13, KCNB1, MPDZ, SLC38A5, VHL, HSPA13, STAC3, PACC1, NTNG2, OR1D2, CPEB3, VAMP7, SNAI2, VAMP3, ZNF582, MAEL, ITPK1, DPY19L1, DLG1, GREM1, HMGB1, RARRES2, SLC30A1, CDKN1A, SHANK1, RTKN2, HCN3, EPGN, LRP6, MYO1D, NONO, PLA2G4D, RHOD, CD70, TRAPPC2, CDK7, MDH2, TOP2A, DCLK2, LAD1, SULT1E1, MEF2D, VAMP8, PLXNA1, GRIA1, IL1B, TMEM175, GP9, DNAJB12, EPB41, VWC2L, PRKD1, LAMA5, PLA2G10, MAD2L2, COPA, RBM5, SYT1, RPS6KA3, HDAC1, IL20, FBXO2, PDE4B, DDHD2, SMAD7, MERTK, FLNB, RACGAP1, NUDT16L1, NREP, TRIM54, VPS16, MKRN3, PLEKHA8, CYB5R2, IL23A, UTP25, SIN3A, TBP, NHERF1, SLC12A2, SACK1D, RHOA, FH, SFRP1, HMG20B, JAM2, DMRTA2, GLIPR1, COL13A1, CPEB4, PLEKHO1, PLAAT3, KHDRBS2, NFRKB, RRAS, FGR, RXRG, MAP2K4, TCF21, YY1, USP22, DUSP19, CLU, CLTCL1, NPAS4, SUOX, GGTLC2, GFAP, HAVCR2, RNF6, MYH9, ITGB1BP1, CD33, PYDC5, LMAN1, SUN1, MATR3, MYC, PLK3, UNC13A, UBASH3B, NTRK1, TUBG1, MUC17, PRKCZ, GFM1, TMEM150C, TAS1R2, EPHA4, USP47, MIF, EXD1, SMARCB1, XXYLT1, KCNA5, PHF24, PARP1, CNNM3, NES, FGFR2, HOMER2, FCGR3B, IFI16, WNT5A, MAP3K7, GRIN2C, TRAF3IP2, GBP5, ERMN, PFN2, GLMN, HECTD1, FAT2, HNRNPA0, STAC, GPRASP2, OXSM, GAPDHS, GCG, F11R, UBE2B, TNR, SON, PSEN2, MADCAM1, GPS2, CXCL12, NNAT, KL, SYT17, CDKN2B, RELB, CYBB, MMP16, SAR1B, CSNK1G2, OR51M1, CLPX, CDC42SE2, UBE2D3, FOLR3, MT-ND3, DNASE1, PLEKHM2, FCGR2B, CREB1, IFIT1, PTPN5, SLC26A3, TCL1A, CXCL3, MAP2K7, HP, EGFR, AWAT2, SLC22A2, NRXN2, WDR93, HLA-G, SDK2

Column: peerj-13-20467-s006.xlsx-c5_go_v2023_2_Hs_symbols-Unnamed_302
Genes (581): MAVS, GLMP, WNT7A, SLC25A33, VAPA, SHANK2, CNEP1R1, HPGD, OSGIN2, VPS4B, DCAF1, WDR41, H4C16, EREG, RAB8A, FAM161A, OTUD4, VEGFA, SLC6A12, GYS2, FBXO45, PRLH, TRPM4, SLC24A3, PIP4K2A, GAP43, UVRAG, PRKACA, CNNM4, COLEC10, PRDM2, MAPKAPK2, CPZ, GPR22, COL5A1, PMF1, HOMER3, NOS2, TUBG2, SCARB1, PEX5, DCUN1D3, TNFSF13B, PLIN5, RAD17, EP300, SLC13A2, CFHR5, HMGB1, HEG1, MRM2, NOL9, PLD1, TERF2IP, PLA2G3, OR51Q1, SCAMP3, LMX1A, DECR1, PTK2B, MYOC, CPLX1, EIF2B4, CYB5R3, PKD2, H4C7, SUV39H2, DNAH17, EXOSC10, IFI27, SLC6A1, RNASE10, DCN, EPHA8, TAS2R13, SYT2, LAMA1, CLU, MACROH2A1, HLTF, ETS1, GRAMD1A, SYT11, PARD3B, DAB2IP, HDAC3, PRIMPOL, POMK, LDHD, VHL, PLPPR1, TNF, ME1, DNASE1L3, VPS4A, EEA1, CNGA1, TUBA1A, FLG2, PXN, GFM2, KCNH5, TNFSF11, DRD1, LRRC4C, PPP3CA, DEFB123, PDE4C, NTN1, MYO9A, VPS9D1, CDCA8, NYNRIN, GRK2, DNAJB11, KDM4A, GPAA1, KCNK15, TBX20, GCLC, ROBO1, SH3BP5L, ULK3, CFAP91, OR52L1, NRP1, PAK2, SLC17A6, TRIM62, NDUFB1, UBASH3B, CHMP7, TSPAN14, SNCA, PLEKHG1, CLASP2, PYGO2, JAM3, TRIM8, TRAPPC2B, ETV1, MAST2, KCNQ3, CYSTM1, MYOT, HDAC4, PLA2G7, METTL14, EGF, TIRAP, FBXW11, KCNA4, JAK1, DLX2, CLDN11, PRICKLE1, EXOSC6, PER1, FGF2, GPX1, MPP1, UBLCP1, TERF2, PSENEN, WNT8A, TRIM55, IFT74, CDKN2C, NFIL3, SLC6A18, FBXO21, SIRPG, CDK8, SMPDL3B, TPR, NFE2L2, COL16A1, PAIP2, KCNH2, SARM1, FZD10, NSMCE1, STAC2, GPX4, UMOD, DDX11, MFHAS1, RRAS2, FOSL1, CRPPA, PREX1, GRIN2A, PAF1, DCT, HGF, PPIA, SPTA1, MAP4K1, TOMM70, DDR2, XPA, RRP15, IL10, GRIA2, MMP9, TREX1, MKKS, HES1, SUN2, FOXS1, LILRB4, SYCP1, RBM6, HDAC10, LMAN2L, PTPN6, NDUFA6, NEK7, ERN2, DNAJB2, FEZ1, PIAS1, DAG1, KHDRBS3, GOLGA7, TRPV4, FLT3, COX8A, SEMA4B, PPP1R9B, KCNJ4, MAGEA3, MTMR3, PRTN3, PPP1CC, PLA2G4E, PRKAG2, CFAP74, SYNCRIP, DOLK, LCK, RWDD3, TRIAP1, MYMK, POLDIP2, GFRA1, UTP3, GPRC5A, INTS12, ERBB4, COPB1, TCTN1, SEPTIN1, PCLO, GRM6, TAB2, NDUFAF2, HOXD1, HIF1A, TAPBP, GARS1, TMEM37, PEX13, DDX19A, XYLT1, MTF2, TREM2, CIITA, FHOD1, MYO16, DRAXIN, TGFB3, LAMB1, AZIN1, HCN1, IL38, PARP11, GH2, TMC4, SART3, DBX2, COL7A1, MAPK8IP1, SEMA4D, TYMS, RFTN1, TCF7L2, LEP, HSD17B7, HMGA2, RFPL1, NTSR1, ERBIN, VPS18, MUC2, ELANE, HOOK1, SAMSN1, GK2, UFL1, PTPN2, PPARG, KLHL18, UNC13B, RNF38, CSDC2, CCN3, UBE2J2, MYO1C, MDH2, PML, DUSP22, VIPAS39, CORO1C, TAF11L9, POF1B, MX2, RDX, DHODH, RASL12, PLXNA2, ENTPD2, IFNB1, CXCL13, OR51F1, TMEM102, CPSF3, NSFL1C, ITGB3, DSP, PANX1, IRS2, PODN, FCMR, STXBP6, SLC26A4, KCNE3, KLF2, CHMP1B, GML, HPCA, EN2, TRPC4AP, ROS1, TOM1, IFNG, IFNK, FCHSD2, CD74, MMRN1, STAC3, PLIN3, H4C14, TRIM31, CHMP3, CSNK1G3, FBXO5, FCHO1, TOP2B, KLF7, EXO1, SMG6, HLA-DPB1, MEP1B, GSK3B, IFNA10, MUL1, VAMP8, NAP1L3, OXSR1, COX10, RIN3, PHF8, SEL1L, PYHIN1, FBP2, NPAS4, CDH5, SMURF1, EPHA1, VPS37D, NEUROG1, FIGNL1, SLC22A13, MT-ND6, SLC30A10, WNT5A, IL23R, EVL, SLC29A1, PSMA6, IL20RB, SERBP1, SF3A2, TNKS, SKIL, SIRT2, LIG4, TMEM161A, CD36, SPEG, HIP1R, CDKN1B, PTK7, PISD, RGPD8, SMAD6, USO1, ARK2C, ZBTB7A, FGFR3, FOXD1, OTULIN, RPTOR, SRPK1, EMP2, TNPO3, NR2E1, E2F1, CHRM5, SPPL3, MAG, RPL26, ITPKB, PRKD2, KCNIP4, ITPKA, GREM2, PLEC, MFAP2, NPFFR2, IL17F, STRA6, GJA4, FAP, PFN3, DRD2, NCK2, FAT3, PTPN23, RSAD2, SLC38A6, DPY19L2, MYO1E, HSPA14, CHST5, DEGS1, FOXJ1, TNFRSF10A, NMT1, HLX, HSPB6, TPT1, DLX5, CRYBA1, MCM8, GHR, ZNF587B, CLEC17A, WDFY3, PIK3CA, P2RX1, CHRNA2, ROCK2, LAX1, MRPS22, ELOC, KNDC1, SMARCC1, HCN4, EPHA2, FCRL3, F2, YTHDF2, NKX6-1, NPHP4, NR1H4, DNAL1, JCAD, MMP2, TGM1, KLF5, COL3A1, GLRA1, NPFF, FBXO6, SEMA3A, FLOT1, RALBP1, GNAZ, NFKBIZ, PANK2, EPHA4, SAXO1, TCL1B, MAP3K11, CIB1, GDPD2, PRNP, FGF4, CRYAB, SVIP, SASH3, SHANK3, COX7A2, DMTN, NTRK2, TIMP2, RPS6KB1, GXYLT2, MT-ATP6, ZC3H8, CPEB4, MMP11, HERC1, HPGDS, NDUFV1, CXCL5, TRIL, MASP2, GCH1, FZD8, UIMC1, PDPK1, LRRC15, MEGF8, CAT, VAMP7, NEDD4L, TRIM44, KLHDC2, GGTLC3, OFD1, UBL4A, KCNC3, NRCAM, MAP2K1, RDH10, GPC3, KCNIP2, DLG4, SLC12A8, KNL1, SH3BP1, HMGCR, TNFSF4, POU3F2, FEZF1, GCDH, SULT2A1, NOP53, PKDREJ, SREBF1, CNR2, EDNRA, SPRED1, SHH, GCSAML, POLR3H, NFE2, PRKCZ, GBF1, FOXP4, MEAF6, CIMAP3, EMC10, KIF25, CX3CR1, EPO, MC4R, PTS, SFRP2, CREB3, TRIB3, GPER1, VTN, PLXND1, GCGR, IAPP, SLAMF1, TRIM58

Column: peerj-13-20467-s006.xlsx-c5_go_v2023_2_Hs_symbols-Unnamed_303
Genes (582): LSM14A, SCARF1, COX17, CDH13, MTOR, LAMA5, SLC12A9, TSC1, COX7A2L, TKFC, TSPO, FOXJ2, SLC4A1, TGFB2, JAK3, PLTP, GPR17, MT1A, SVIL, HRC, RAB8B, DUSP3, CPLX1, CLBA1, ITCH, DCP2, CSDE1, METAP1, SYT2, ME2, FCN1, SRPK1, UBE2L3, EXOSC3, SLC13A5, POC1A, PPARGC1B, VAC14, DRD1, UBE2B, OR51S1, TRAPPC2L, RHOA, MAPK8IP2, VPS41, S100A7, CDKN2D, DCUN1D4, FEZF2, TRIM5, RUFY4, VAPB, ID2, HFE, SLC25A20, HNRNPU, NDUFA7, LAMB3, SNED1, VSIG1, ITSN2, KLHDC3, TTBK1, EIF2B5, FAT4, KLHL21, SEMA4D, NTNG1, HDAC6, PPP2CA, GJA5, CITED2, EPRS1, DCAF11, SLC3A1, IL6R, URI1, JAML, PLPPR2, DMRT1, MTFP1, LDAH, FBXL22, PRKAG2, PEX2, RNASE11, PLCB1, MICB, GRIN2B, NR1H2, MT-ATP8, PTGS2, LMF1, MAP2K2, MCU, VAMP2, MMP12, GAS6, MOGAT1, MAPK1, PAX6, FEM1A, PLXNA3, PPP2R3C, TRIB1, DNAI1, MAP3K20, RIF1, ZCWPW1, TDO2, GAS2, S100A12, ITPKC, DHRS2, TMSB4X, PTAFR, ELOF1, NAV1, IGF1, TRIM38, METTL3, PRKAG3, SLC6A13, CXCL14, WNT5B, POMT1, GLRA2, CFAP97D1, TRPM5, TP53, DNMT3A, SCNN1A, PPP2R1A, FBXO24, DOLPP1, TBX2, SUZ12, GRM5, RUNX2, MBL2, NDUFAF3, ETV2, HRAS, MAGED1, SCAPER, NMNAT1, PFN4, INTS13, NR4A2, HAP1, CCN4, TBL2, NPEPPS, PLD3, LCK, FAM170A, GK5, POMC, SLC26A5, CNGA2, ELP3, UNC13C, PTPRO, GRHPR, MRPS23, EPPIN, OTULIN, HCN2, RGN, ST6GAL1, WNK1, SLC30A10, CXCL6, KCNH2, SWAP70, SELENOT, PLEKHG3, KCNJ1, PPP3CA, DOCK7, VPS51, GHR, CXCL13, GCK, NFKBID, GBP1, SMARCC2, CNR1, OR51F2, NSMCE2, GGT1, GRAMD1B, ENAH, NPR1, COX15, EZR, NAA80, SYT3, PLK1, SASH3, HSD17B8, OR2Y1, MYMX, MMP9, NRP2, PPARG, SCRIB, CPN1, OSTN, H4C2, TULP1, KDM4B, CORO7, TNFRSF10B, KLHL2, ECPAS, PRKCI, RNF39, NTSR2, KCNH6, WAS, OR5AC2, FOXQ1, FOXD2, WNT9B, PPFIA2, PARP16, DACH1, SIT1, PIAS1, TNFSF9, IFNA13, CHST10, SCART1, SAXO2, ITPKB, SH3RF2, ERFE, PRKAA1, GRM7, NDUFV2, RAD21, PTPRA, GRB10, PIEZO1, CRTAC1, TSPY1, TRIP13, CRADD, CSF1R, HPSE, MLH1, PTPN7, CORIN, PLA2G1B, SCAMP4, DDRGK1, TNFSF14, CFI, TRIM28, DTNBP1, ME1, KCNS1, NUP153, LIMS1, ESR1, FBXW5, MAST3, NTRK3, IFNG, SEMA4C, KIF13A, GFER, NKD1, MRM3, TOP3A, PISD, RALGAPA1, MCM9, CNGA1, CBR3, SREBF2, ZNF589, SPRED2, SEPTIN10, EFEMP1, MPP2, HMGB2, CNTF, HASPIN, NAP1L4, FFAR1, GPR83, PLA2G4F, NCKAP1L, NAGLU, RBM7, CRIPTO, VEGFA, VWA1, P2RX4, CREBBP, COLEC11, TNR, KCNC4, ITGB8, PSMA7, DLX6, HSPA1A, NDUFB10, SLC17A7, WDR3, NRG3, TMC5, TBX3, FHOD3, KLHL40, MAPKBP1, KIF26A, FLOT2, VPS33A, CHODL, PITX2, THSD4, PAIP2B, KNTC1, DGLUCY, OGG1, GPR137, VPS4B, UBE2K, GAB1, SNCA, SHANK1, SOD1, PDE4D, KALRN, NT5E, TMEM38A, ENG, AZIN2, CILK1, XYLT2, MSTN, MALT1, NPHS1, PLPP2, KREMEN1, PCSK9, PTN, GSDME, NOD2, IL1RN, VMP1, TAF12, RHOU, HOOK2, CFAP91, RPS6KA1, TRIM6, KLK5, NRP1, CLDN12, PLEK, TNKS2, UBA5, PCCA, STC1, USP28, FAM161B, PML, MOS, GOLGA7B, OPA1, GNA12, PLA2G4C, PRDX2, HDAC11, S100A14, SHOC2, F2RL1, FCHO2, FGF5, KCNIP3, SESN2, FBXW11, FGFR4, EMILIN1, GPLD1, LOXL3, CPLX3, PRDM4, PRKDC, NSL1, EREG, GFRA2, HIPK2, GHRHR, HLA-DQA1, PRICKLE1, CRB1, RFPL2, CHMP4A, PARD3, KCNJ5, TRIM56, TAB3, FASTK, NGFR, GIGYF2, NEFH, CDK1, DECR2, EFHC1, CPLX2, DEFB124, DLG5, CDKN1C, PKP2, PSEN1, SLC6A19, CSNK1E, LETM1, KCNB1, TEAD2, ENTPD3, GPAM, FER, WT1, YTHDF3, COA8, DDX19B, CYB5R4, MAGI2, TSG101, SIGLEC15, CLEC2A, NOLC1, SLC27A1, CHMP2A, TRIM32, RRP1B, WDR26, RPS3, KLK1, CD38, SRC, KIDINS220, MECP2, PTPN6, XPO1, SPI1, HMX1, MAVS, GCLM, LAMA2, NPLOC4, HMGB1, PDPN, CSNK2A1, DCLRE1B, FLCN, HSPB7, DAB2, CDK9, GNPTAB, DNAJB9, SIRT1, QKI, TIMP3, PRKAR1A, CHST6, PGAM5, TAF1, MYO1F, NTS, TP73, DRD3, TRH, SLC30A2, FRK, SERPINF1, NPPA, IFNL1, SMG7, KCNK16, SULT2B1, RCC1L, SHANK3, P2RX2, LEPR, SLC6A3, EPHA2, REN, HOXD10, DNAH2, PAGR1, VSIG4, GSKIP, QDPR, GFAP, SEMA4F, DDX17, MTMR4, NABP1, VEGFC, CDC34, PIK3R1, EPHA7, TMEM87A, PTPN12, IGBP1, EGFL7, PARK7, EPHA4, DNAL4, GDAP1, CXCL17, EPHB1, PERP, SRPK2, DCX, TRDN, ROBO2, TERF2IP, COLEC10, FBXO7, TESK1, UTP4, GM2A, HES1, SLC25A51, F2R, GRIA3, H4C15, FGF4, PODXL, MFAP5, NFKB1, POLR3K, THBS1, MXRA5, RND2, STAC3, DRD2, NOS1, EVX1, HSF1, SYCP3, IFT80, HLX, NFAM1, MEIS1, PYCR1, CLYBL, VAMP8, IL34, RTKN, LRRC4, CHRNA3, UBQLN1, GPRC5B, FOXA3, NAXE, FLT4, HECW1, TYROBP, INPP5B, IL21, ZEB1, SHLD1, RAB11FIP2, COPB2, HPGDS, LRRK2, DBN1, H4C8, MYO5A, MYOD1, PHB2, SLC24A4, SIRT6
